Paper: PMC7938190
Source: Rummagene, which extracts columns of genes from supplementary tables. Genes are given as human symbols even where the study used another organism, and not in the table's order.

Column: table1.xlsx-Sheet1-Gene
Caption: Click here for additional data file
Genes (350): ABCB1, ABCC1, ABCG2, ABL1, ACE, ACHE, ACLY, ADA, ADK, ADORA1, ADORA2A, ADORA2B, ADORA3, ADRA2A, ADRA2C, AGTR1, AHR, AKR1A1, AKR1B1, AKR1B10, AKR1C1, AKR1C2, AKR1C3, AKR1C4, AKT1, ALDH2, ALK, ALOX12, ALOX15, ALOX5, ALPL, AMPD1, AMPD2, AMPD3, AMY1A, AMY2A, APEX1, APP, AR, ARG1, ATIC, ATP12A, AURKA, AURKB, AVPR2, AXL, BACE1, BCHE, BCL2, BLK, BRD2, BRD4, CA1, CA12, CA13, CA14, CA2, CA3, CA4, CA5A, CA6, CA7, CA9, CAD, CAMK1, CAMK2B, CAMK4, CASP1, CASP2, CASP3, CASP6, CASP7, CASP8, CASR, CBR1, CCKBR, CCNB3, CCNE2, CCR1, CD38, CDA, CDC25C, CDC7, CDK1, CDK2, CDK5, CDK5R1, CDK6, CFTR, CHEK1, CHEK2, CHRNA4, CHRNA7, CILK1, CPA1, CPA3, CPT1A, CPT1B, CSF1R, CSNK1G1, CSNK1G2, CSNK2A1, CTSA, CXCR1, CYP19A1, CYP1B1, CYP2C9, DAPK1, DAPK3, DGAT1, DPP4, DRD1, DRD4, DSTYK, DYRK1A, EGFR, EGLN1, EGLN3, EPHB4, EPHX2, ERN1, ESR1, ESR2, ESRRA, F2, FDFT1, FLT1, FLT3, FLT4, FNTA, FOLH1, FUCA1, FYN, GCGR, GLO1, GPR35, GRB2, GRK2, GRK6, GRK7, GRM2, GSK3A, GSK3B, HAO1, HAO2, HCAR2, HDAC8, HIPK4, HK1, HK2, HLCS, HMGCR, HPRT1, HRAS, HSD11B1, HSD17B1, HSD17B2, HSP90AA1, HTR2C, HUNK, IGF1R, IGFBP3, IL2, IMPDH1, IMPDH2, INSR, ITGA2B, ITGAV, ITGB5, JAK1, JAK2, JAK3, KCNH2, KDM2A, KDM4A, KDM4C, KDM4D, KDM4E, KDM7A, KDR, KIF11, KIT, KMO, LCK, LGALS3, LGALS4, LGALS8, LGALS9, LRRK2, LTB4R, MAOA, MAOB, MAP2K1, MAP2K3, MAP2K6, MAP3K12, MAP3K13, MAP3K15, MAPK1, MAPK10, MAPK14, MAPT, MAST1, MCL1, MDM2, MET, MGAM, MKNK2, MME, MMP1, MMP12, MMP13, MMP2, MMP3, MMP7, MMP8, MMP9, MPG, MPO, MTOR, MYLK, NAE1, NEK2, NEK6, NEU4, NMUR2, NOS2, NOX4, NQO2, NR1H4, NR3C1, NR3C2, NTRK1, NTRK2, NUAK1, OGA, OPRD1, OXSR1, PARP1, PDCD4, PDE10A, PDE5A, PDE6D, PDE7A, PDGFRA, PDGFRB, PDPK1, PFKFB3, PGR, PHF8, PHKG2, PIK3CA, PIK3CG, PIK3R1, PIM1, PIM3, PIN1, PKN1, PLA2G2A, PLA2G4A, PLA2G5, PLG, PLK1, PNP, POLA1, PPARA, PPARD, PPARG, PPM1B, PPP1CC, PRKAA2, PRKCA, PRKD3, PRKDC, PRP4K, PSEN2, PTGDR, PTGDR2, PTGER1, PTGER2, PTGER3, PTGER4, PTGFR, PTGIR, PTGS1, PTGS2, PTK2, PTPN1, PTPN22, PTPRS, PYGL, RARA, RARB, RARG, REN, RET, RORA, RORB, RPS6KA1, RPS6KA3, RPS6KA5, RXRA, RXRB, RXRG, S1PR2, SBK1, SERPINA6, SHBG, SI, SLC22A12, SLC22A6, SLC28A3, SLC29A1, SLC5A1, SLC5A2, SLC5A4, SLC6A1, SNRK, SOAT1, SRC, SRD5A2, ST6GAL1, STK38, STK39, SYK, TAS2R31, TBXA2R, TBXAS1, TDP1, TERT, THRA, THRB, TNF, TNKS, TNKS2, TOP1, TP53, TREH, TRPA1, TRPM8, TRPV1, TTL, TTR, TYK2, TYMP, TYMS, TYR, UGT2B7, XDH, YES1

Column: fphar-12-629021.nxml--Unnamed_0
Caption: betweenness centrality, closeness centrality, and degree of nodes in the network are shown in **Table 3**  Topological parameters of the targetsTP53CASP3HRASEGFRAKT1SRCPTGS2MDM2PPARGPIK3CAMMP9ABCB1HDAC1AURKATYMSIGFBP3CHEK2RETCASP1BCL2RPS6KA3PTGS1PRKAA2CYP2C9PLA2G2ACASRSLC22A6
Genes (27): ABCB1, AKT1, AURKA, BCL2, CASP1, CASP3, CASR, CHEK2, CYP2C9, EGFR, HDAC1, HRAS, IGFBP3, MDM2, MMP9, PIK3CA, PLA2G2A, PPARG, PRKAA2, PTGS1, PTGS2, RET, RPS6KA3, SLC22A6, SRC, TP53, TYMS
